Source: Rummagene, which extracts columns of genes from supplementary tables. Genes are given as human symbols even where the study used another organism, and not in the table's order.

Genes (6): IRF1 NPL OPRK1 PCNT PER1 ZSWIM2
Column: 44168_2023_43_MOESM1_ESM.pdf-31-KAZ
Caption: has been used in previous publications and is periodically updated to reflect recent policy adoption20,2**1**  SupplementaryMaterial

Paper: PMC10250858
